Paper: PMC12296519
Gene lists read by software from the paper's tables and supplementary files (Rummagene). Names were converted to human gene symbols, whatever the organism studied; row order is not kept.

Column: mmc1.xlsx-Table_S2-Unnamed_4
Genes (17): CCR2 CCR4 CCR6 CD14 CD163 CD19 CD27 CD28 CD38 CD4 CD8A CX3CR1 CXCR3 FAS NCAM1 SDC1 SELL
